Paper: PMC12070539
Gene lists read by software from the paper's tables and supplementary files (Rummagene). Names were converted to human gene symbols, whatever the organism studied; row order is not kept.

Column: 10020_2025_1233_MOESM1_ESM.pdf-57-Unnamed_5
Genes (17): MT-CO3 BCL11B CXCL5 MYL9 FGFBP2 TUBB1 MT-CO2 MYBL1 PPBP GRAP2 LCN2 IL7R PDZD4 LCK IKZF3 MT-CO1 PF4

Column: 10020_2025_1233_MOESM1_ESM.pdf-80-TGFBR3
Genes (7): ZAP70 SBK1 CD6 TREML1 SH2D2A DEFA1 KLRB1

Column: 10020_2025_1233_MOESM1_ESM.pdf-139-CD3D
Genes (8): CD3E XK MFAP3L TBX21 CARD11 CD247 ENKUR TMEM40

Column: 10020_2025_1233_MOESM1_ESM.pdf-216-APBA2
Genes (9): GNLY CD28 SOX13 MYO6 PLCH2 GZMB CTTN GNAZ MC1R

Column: 10020_2025_1233_MOESM1_ESM.pdf-286-4_4242
Genes (7): IL2RB LPAR5 ABLIM3 BEND2 NKG7 SEPTIN1 MMP9

Column: 10020_2025_1233_MOESM1_ESM.pdf-361-JAKMIP1
Genes (7): C12orf75 SLFN14 DTHD1 GZMH OSBP2 MT-ATP6 NMUR1

Column: 10020_2025_1233_MOESM1_ESM.pdf-577-SYTL2
Genes (7): NCR1 MT-ND2 TRAT1 GZMK SELP TKTL1 SAMD3

Column: 10020_2025_1233_MOESM1_ESM.pdf-721-ELOVL7
Genes (8): KLRC3 MT-ND4L RUNX3 ASB16 ADGRG1 AGBL5 FHL2 KLHDC4

Column: 10020_2025_1233_MOESM1_ESM.pdf-789-Unnamed_4
Genes (7): CAMP GPR153 SGSM1 ARL4C PDLIM1 TCF7 KLF12

Column: 10020_2025_1233_MOESM1_ESM.pdf-862-Unnamed_7
Genes (5): APOL1 TENT5C SYNM GIPR TRNP1

Column: 10020_2025_1233_MOESM1_ESM.pdf-933-RNF165
Genes (5): IL18R1 HBA2 DDIT4 FAXDC2 SNCA

Column: 10020_2025_1233_MOESM1_ESM.pdf-1001-LTBP4
Genes (5): RGS18 CTSW SEMA4C RPS27 LINGO2
